Paper: PMC4891005
Gene lists read by software from the paper's tables and supplementary files (Rummagene). Names were converted to human gene symbols, whatever the organism studied; row order is not kept.

Column: oncotarget-07-8797.nxml--Abbreviation
Caption: treated with DMSO (control) or 30 μM of OM were extracted and resolved by **2**  Differentially expressed proteins identified by 2-DE/MS analysis in RD cells treated without/with OM (At a 2-fold difference cutoff in intensity, xx spots were selected for further MALD-TOF-MS/MS analysis, 18 proteins were finally identified)ROCK2LMNAANXA7RCN3RCN1CALUPSMA3DDAH2IMMTPSMC6ACTBVCLFUBP1ERp57TCP1CCT2SEPT11FSCN1
Genes (18): ACTB, ANXA7, CALU, CCT2, DDAH2, FSCN1, FUBP1, IMMT, LMNA, PDIA3, PSMA3, PSMC6, RCN1, RCN3, ROCK2, SEPTIN11, TCP1, VCL
